Gene lists read by software from the paper's tables and supplementary files (Rummagene). Names were converted to human gene symbols, whatever the organism studied; row order is not kept.

Genes (16): CNP, TUBB3, MELK, ALCAM, TERT, FUT4, MAP2, CDH5, SOX2, PROM1, S100B, THY1, NT5E, CD44, CD24, ABCG2
Column: oncotarget-07-65888-s003.xlsx-Table_S2-Unnamed_2

Genes (27): AKT3, MDM2, CDK4, EGFR, PTEN, PRDM2, TP53, CCND2, LSAMP, HYDIN, CCNE1, QKI, NPAS3, SOX2, PDGFRA, RB1, NF1, GRB2, CDK6, MET, MYC, MDM4, CDKN2C, MYCN, IRS2, AKT1, FGFR3
Column: oncotarget-07-65888-s008.xlsx-Table_S7-Genes
Caption: and 20 DNA losses identified previously from 543 GBM solid samples by TCGA [24] (**Supplementary Table S7**)

Paper: PMC5323200
